Paper: PMC11130286
Source: Rummagene, which extracts columns of genes from supplementary tables. Genes are given as human symbols even where the study used another organism, and not in the table's order.

Column: 41467_2024_48934_MOESM4_ESM.xlsx-Marker_Genes_Summary-Unnamed_0
Genes (7): APOA4 CREB3L3 EPCAM FABP1 FABP6 MEP1A TMIGD1

Column: 41467_2024_48934_MOESM4_ESM.xlsx-Marker_Genes_Summary-Unnamed_1
Genes (6): AXIN2 OLFM4 RGMB SLC12A2 SMOC2 SOX9

Column: 41467_2024_48934_MOESM4_ESM.xlsx-Marker_Genes_Summary-Unnamed_3
Genes (7): AGR2 ATOH1 CLCA1 MUC2 SPDEF TFF3 ZG16

Column: 41467_2024_48934_MOESM4_ESM.xlsx-Marker_Genes_Summary-Unnamed_4
Genes (6): APLNR MADCAM1 PECAM1 PLVAP TEK VWF

Column: 41467_2024_48934_MOESM4_ESM.xlsx-Marker_Genes_Summary-Unnamed_5
Genes (7): CCL16 FLT4 GJA4 LYVE1 RELN SBSPON STAB2

Column: 41467_2024_48934_MOESM4_ESM.xlsx-Marker_Genes_Summary-Unnamed_7
Genes (6): CDK1 MAD2L1 PC TK1 UBE2C UHRF1

Column: 41467_2024_48934_MOESM4_ESM.xlsx-Marker_Genes_Summary-Unnamed_8
Genes (8): CLU CRYAB IGFBP7 MEST NID1 OLFML3 POSTN PRNP

Column: 41467_2024_48934_MOESM4_ESM.xlsx-Marker_Genes_Summary-Unnamed_10
Genes (6): CCR2 CD300A CD33 CD52 LILRA5 SELL

Column: 41467_2024_48934_MOESM4_ESM.xlsx-Marker_Genes_Summary-Unnamed_11; 41467_2024_48934_MOESM4_ESM.xlsx-Marker_Genes_Summary-Unnamed_12
Genes (10): C1QA C1QB CD14 CD163 CD68 IL1B IL1R2 IL1RN LYZ SLC11A1

Column: 41467_2024_48934_MOESM4_ESM.xlsx-Marker_Genes_Summary-Unnamed_13
Genes (5): BATF3 CADM1 CLEC9A IRF8 XCR1

Column: 41467_2024_48934_MOESM4_ESM.xlsx-Marker_Genes_Summary-Unnamed_14
Genes (5): CCR7 FSCN1 IL4I1 LAMP3 LMNA

Column: 41467_2024_48934_MOESM4_ESM.xlsx-Marker_Genes_Summary-Unnamed_17
Genes (7): CD3D CD8A GZMK GZMM LCK PRF1 ZAP70

Column: 41467_2024_48934_MOESM4_ESM.xlsx-Marker_Genes_Summary-Unnamed_18
Genes (9): AICDA CD19 CD40 CD79B CXCR4 CXCR5 KLHL6 MS4A1 PAX5

Column: 41467_2024_48934_MOESM4_ESM.xlsx-Marker_Genes_Summary-Unnamed_20
Genes (9): CCR7 CD3D CD3E CD4 CD8A IL7R LCK TCF7 ZAP70

Column: 41467_2024_48934_MOESM4_ESM.xlsx-Marker_Genes_Summary-Unnamed_21
Genes (16): CD244 CD3D CD3E CD4 CD8A EOMES GZMK GZMM KLRD1 KLRG1 KLRK1 LCK NCR1 NCR3 TCF7 ZAP70

Column: 41467_2024_48934_MOESM8_ESM.xlsx-Figure_2c-Unnamed_0; 41467_2024_48934_MOESM8_ESM.xlsx-Supplementary_Figure_7a-Unnamed_0
Genes (25): IFI27L1 IFI6 IFIH1 IFITM1 IFNG IL18 IL1B IL6 IRF1 IRF3 IRF7 ISG15 ISG20 LY6E MX1 MX2 NFKB1 NLRP3 OAS1 OAS2 OAS3 OASL STAT1 STING1 TNF

Column: 41467_2024_48934_MOESM8_ESM.xlsx-Figure_2d-Unnamed_0; 41467_2024_48934_MOESM8_ESM.xlsx-Supplementary_Figure_7b-Unnamed_0
Genes (26): IFI27L1 IFI6 IFIH1 IFITM1 IFNG IFNK IL18 IL1B IL6 IRF1 IRF3 IRF7 ISG15 ISG20 LY6E MX1 MX2 NFKB1 NLRP3 OAS1 OAS2 OAS3 OASL STAT1 STING1 TNF

Column: 41467_2024_48934_MOESM8_ESM.xlsx-Figure_3a-Unnamed_0
Genes (33): ATF4 CCL23 CD14 CD163 CD274 CD40 CD44 CD58 CD63 CD68 CD69 CD79A CD86 CXCR2 CXCR4 ELMO1 GATA1 GZMA GZMK GZMM ICAM2 IER2 IL13 IL17A IL17F IL22 ITGB2 LAMP1 NCR1 POU2AF1 PTPRCAP SELL TGM2

Column: 41467_2024_48934_MOESM8_ESM.xlsx-Figure_3b-Unnamed_0
Genes (29): ATF4 CCL23 CD14 CD163 CD274 CD40 CD44 CD58 CD63 CD68 CD69 CD79A CD86 CXCR2 CXCR4 ELMO1 GZMA GZMK GZMM ICAM2 IER2 IL17F ITGB2 LAMP1 NCR1 POU2AF1 PTPRCAP SELL TGM2
